Paper: PMC11118094
Source: Rummagene, which extracts columns of genes from supplementary tables. Genes are given as human symbols even where the study used another organism, and not in the table's order.

Column: biomedicines-12-01011.nxml-Table_1-GEM_Resistance
Genes (17): IRF8 SCN9A ZDHHC15 DACH1 VCAM1 GRIP1 TNFSF18 A2M MACC1 MYRIP ODAPH ROBO2 UST PLOD2 APBA1 PACRG NMUR1

Column: biomedicines-12-01011.nxml-Table_1-Unnamed_4
Genes (14): VCAM1 CYP26B1 DACH1 SERPINA2 ABCB1 NCAM2 PACRG PRKN PLCXD3 TNFSF8 HLA-DPA1 TMEM117 ADGRL2 BOC

Column: biomedicines-12-01011.nxml-Table_2-GEM_Resistance
Genes (37): MGP NFATC2 KRT16 AIM2 OAS2 P2RY6 FABP5 RSAD2 IFI16 MDFIC ZNF488 CSF3 CX3CL1 SFMBT2 NPR1 IFI44 ARHGDIB STAC2 OASL IQSEC3 SLC6A12 TGFBR2 GARIN2 TBC1D4 ATP2A3 SLC2A8 MMP1 VCAN LDB2 SERPINA3 DSC2 GLIS3 STAMBPL1 DOC2B ARHGAP15 DKK1 LRP1B

Column: biomedicines-12-01011.nxml-Table_2-Unnamed_4
Genes (46): RIMKLB PTGER4 ARHGEF28 EN2 PTHLH JHY TBX18 COBL PKP2 MX2 VCAN ARHGDIB IL1RAPL1 LRP1B TGFBR2 CLDN11 ENC1 POPDC3 MSX2 MAST4 GASK1B PPP1R9A ZNF488 DOC2B KHDRBS3 ZNF860 CALB2 SERPINE2 SCG2 DSG2 ARHGAP15 AFAP1L2 TENT5A MYO1B CAMK2D GLIS3 GNG2 NRP2 DSC2 MDFIC OXR1 BLACAT1 CPPED1 PTPRZ1 NTS MMP1
